Paper: PMC13553309
Gene lists read by software from the paper's tables and supplementary files (Rummagene). Names were converted to human gene symbols, whatever the organism studied; row order is not kept.

Column: 41588_2026_2709_MOESM7_ESM.xlsx-FIGURE_1A-synaptic_density
Genes (172): CHRNA2 PICALM SPPL2A LAMTOR4 SNX1 FERMT2 ADAM17 COPS6 GFPT2 CELF1 GAK CYP20A1 AP4M1 TBC1D20 TMEM219 MAPK3 VRK3 AZGP1 ITGB1BP1 SORL1 TRIP4 SORT1 CTSB MTCH2 MME IDUA MAPK9 ADAMTS4 SLC39A13 N4BP2 TFR2 MADD FNBP4 WDR81 APOE DAPK2 AKAP9 CSTF1 IL34 SRC SHARPIN CIAO2A RPS9 NR1H3 ICA1 IL17RD PCOLCE CASP2 PPP1R35 HDAC2 JAZF1 TMEM175 GNB2 TM2D3 ANKH PSMC3 HS3ST1 FAM131B LIME1 CCNH EPHA1 MCM7 ZNF655 ARFRP1 CARF IAH1 ZNF3 YWHAQ PPP4C RASAL1 ALKBH5 TANC2 MAPT APPL1 FGFRL1 GPX3 APH1B HIRIP3 PILRA PSEN2 HBEGF SAP25 STYX CTSH RBCK1 CNPY4 KAT8 MOSPD3 SCARA3 OARD1 PLCG2 USP6NL ASAP2 NDUFAF7 NBEAL1 SHMT1 OTULIN ACP2 B4GALT3 PPIB TSC22D4 STAG3 CPSF3 DDX54 GPAA1 SPDYE3 DRC4 NDUFS3 RASA1 ALDOA AGFG2 CNTNAP2 HS3ST5 PLEKHA1 GIGYF1 CLU GAL3ST4 PFDN1 ZYX NCK2 QPCT EGFR WWOX MAF1 SPI1 CD2AP TRIB3 DTX1 MTHFSD FDFT1 PPOX FLII ACTL6B BIN1 TMEM106B CYC1 GRN CYB561 ABI3 TPCN1 IQCK ZKSCAN1 CCDC6 HTRA1 ABCA7 RABEP1 TSPAN14 DDB2 PRXL2A GDPD3 ABI2 OPLAH CSNK1G1 TAF6 DGKQ MAF TAOK2 WDR12 ANXA6 NUP160 CASS4 TREM2 BCKDK ICA1L EPHX2 ABCA1 MS4A7 YPEL3 GPR137C DOC2A RITA1 MYO15A

Column: 41588_2026_2709_MOESM7_ESM.xlsx-FIGURE_1B-synaptic_density
Genes (120): ANXA6 DAPK2 ACP2 SLC39A13 PFDN1 PILRA GFPT2 MYO15A CSNK1G1 YPEL3 IDUA BCKDK MAF USP6NL QPCT CTSB GPAA1 MCM7 WWOX ANKH PPIB ARFRP1 FDFT1 STYX FNBP4 SPPL2A NDUFAF7 AZGP1 CASP2 HS3ST5 MTCH2 PSMC3 DRC4 LIME1 RBCK1 SORT1 GPX3 SRC PCOLCE SORL1 COPS6 EGFR CD2AP GNB2 CSTF1 TRIB3 CYP20A1 DOC2A ABCA7 N4BP2 ITGB1BP1 DTX1 ADAM17 BIN1 RABEP1 IQCK TMEM219 LAMTOR4 RITA1 CLU FGFRL1 CCNH IAH1 GDPD3 SPI1 PLEKHA1 ABI3 CCDC6 CNTNAP2 AGFG2 NCK2 WDR81 ICA1L TPCN1 DGKQ APH1B SHARPIN IL34 PSEN2 CNPY4 CHRNA2 MAPT SCARA3 PRXL2A CARF RASAL1 NDUFS3 ABCA1 CTSH APOE STAG3 CASS4 ABI2 MAPK3 PPP4C TBC1D20 RPS9 NR1H3 KAT8 EPHX2 HS3ST1 ZNF655 MME TSC22D4 CELF1 TANC2 OPLAH GAK SAP25 ASAP2 MAPK9 RASA1 TM2D3 MOSPD3 SNX1 PICALM FLII CIAO2A VRK3 HBEGF

Column: 41588_2026_2709_MOESM7_ESM.xlsx-FIGURE_1F-Unnamed_0
Genes (8): USP6NL SNX1 NCK2 PSMC3 OPLAH CSNK1G1 PLCG2 ICA1L

Column: 41588_2026_2709_MOESM17_ESM.xlsx-EXTENDED_FIGURE_1C-Unnamed_0
Genes (9): OPLAH CSNK1G1 PLCG2 USP6NL ICA1L SNX1 NCK2 PSMC3 CYB561
